Source: Rummagene, which extracts columns of genes from supplementary tables. Genes are given as human symbols even where the study used another organism, and not in the table's order.

Genes (5): ITGAM, MAPK3, ITGB2, KCNN3, MAPK1
Column: SRT-30-e70008-s006.pdf-0-IRAK4

Genes (67): SELP, ATG7, SIGLEC14, MTOR, S100A12, MAPK1, FCAR, RIPK3, BST1, FCGR3B, IL1B, PTAFR, AKT1, MGAM, G0S2, TNFRSF10C, AKT2, IRAK4, PADI4, RIPK1, SIGLEC5, CYP4F3, MMP9, MPO, CLEC6A, CSF3R, TLR4, DNASE1, CYBB, CXCR1, ITGAM, ELANE, SLC22A4, CEACAM3, MAPK3, TLR7, CRISPLD2, CD93, SELPLG, TLR8, PIK3CA, F3, IL6, CXCL8, FPR1, TNF, IL17A, DYSF, CSF3, TECPR2, KCNJ15, LILRB2, KCNN3, CXCR2, CTSG, CREB5, MME, HPSE, ITGB2, SLC25A37, ENTPD4, TLR2, CPPED1, PDE4B, ALPL, FPR2, HMGB1
Column: SRT-30-e70008-s009.xlsx-Table_S1-Table_S1_69_NET-related_genes

Genes (66): F3, ALPL, AKT2, H2BC4, CLEC6A, ITGAM, CPPED1, TLR7, ENTPD4, IL17A, PIK3CA, HMGB1, PDE4B, MAPK3, FCAR, CSF3, G0S2, CEACAM3, FCGR3B, IL1B, TLR4, MGAM, TLR8, KCNN3, CD93, CTSG, TLR2, AKT1, BST1, ITGB2, SLC22A4, CYBB, CREB5, CXCR2, MPO, CXCR1, CYP4F3, TNFRSF10C, PTAFR, MAPK1, SELPLG, SELP, LILRB2, PADI4, MME, TECPR2, TNF, ATG7, S100A12, SLC25A37, FPR2, ELANE, MMP9, CXCL8, MTOR, CRISPLD2, HPSE, DYSF, FPR1, IL6, KCNJ15, RIPK1, SIGLEC14, CSF3R, IRAK4, RIPK3
Column: SRT-30-e70008-s009.xlsx-Table_S1-Unnamed_2

Genes (6): PRAME, CD8A, DCT, TYRP1, TIGIT, BCAN
Column: SRT-30-e70008-s004.xlsx-GO_High_NETscore-geneID

Paper: PMC11337913
